Source: Rummagene, which extracts columns of genes from supplementary tables. Genes are given as human symbols even where the study used another organism, and not in the table's order.

Genes (100): ABCC5, ANLN, ASF1B, ATOSA, AURKA, BIRC5, BUB1, BUB1B, BUB3, CASP3, CCNA2, CCNB2, CCNF, CDC25C, CDCA5, CDCA8, CDKL5, CENPA, CENPF, CENPM, CENPQ, CENPU, CIITA, CKAP2, CKAP2L, CKS1B, CKS2, CSNK1G1, DEPDC1B, DHFR, DLGAP5, DONSON, EFHC1, ESCO2, EXO1, EZH2, FANCA, FANCI, FEN1, FOXM1, G2E3, GAS2L3, GTSE1, H2AC6, H2AX, HMMR, JPT1, KIF20B, KIF22, KIF23, KIFC1, LMNB1, MAD2L1, MAPK13, MELK, MET, MND1, NCAPD3, NCAPH, NLRP2, NUF2, NUSAP1, PHTF2, PIMREG, PLK1, POC1A, PRIM1, PRIM2, PRR11, PSRC1, PWP1, RAD51AP1, RANGAP1, RFC2, RFC4, RRM1, RRM2, SACK1D, SKA3, SMC4, SPAG5, SPDL1, TACC3, TIMP1, TOP2A, TPX2, TRIP13, TSN, TUBA4A, TUBB, TUBB2B, TUBB4B, TYMS, UBE2C, UBE2T, USP1, WSB1, YWHAH, ZNF587, ZNHIT2
Column: 6604746x2.xls-Proliferation_signature-Symbol
Caption: Click here for additional data file

Genes (405): ABHD14B, ACCS, ACIN1, ACSL3, ACSS2, ACTL6A, ADAMTS1, ADCY3, ADD3, AIMP2, ALKBH7, ANKDD1A, ANKRD12, APOD, APP, ARHGAP12, ARHGEF3, ARID5B, ARMCX3, ARSD, ATP6V0A1, AZI2, BBC3, BCCIP, BCL6, BDH2, BHLHE40, BLTP1, BRCA2, BRF2, BRIP1, C11orf24, C17orf58, C1RL, C1S, C1orf198, CALCOCO1, CBLN3, CBX1, CCNL2, CCPG1, CCT5, CD46, CD82, CDC14B, CDCA4, CDK11A, CDK2, CDKN1A, CDKN1C, CENPN, CENPU, CENPW, CEP78, CFB, CHEK1, CKLF, CLCF1, CLCN6, CLIC2, CMC2, CMSS1, CNTNAP1, COPB2, COPS6, COQ2, COTL1, COX17, CPAP, CPM, CPQ, CRTAP, CST3, CTNS, CTSF, CYBRD1, CYP27A1, CYP4V2, DAB2, DBNDD1, DCBLD2, DCK, DCLRE1B, DDIT3, DEPP1, DHFR, DNAJC21, DNAJC9, DNM1, DPP7, DPYSL2, DTYMK, DUSP22, DUT, DYNLT1, EBNA1BP2, ECHDC2, EEF1E1, EIF4E3, EIF4EBP1, EIF4G1, EMC1, EMP2, ENO1, EPHB1, ERLIN1, ERRFI1, ESYT2, ETV1, EXOSC8, EZR, F10, F3, FABP3, FABP5, FADS1, FADS2, FAM167A, FAM171B, FAM216A, FAM89B, FARSA, FARSB, FAXDC2, FCGRT, FDPS, FLNC, FUT8, FYCO1, FYRD1, GABARAPL1, GABBR1, GASK1B, GATM, GGH, GLRX3, GLS, GNG11, GNPTAB, GPLD1, GSN, GSTCD, GSTM2, H2AZ1, H2AZ2, HACD2, HAS2, HAUS1, HDAC5, HECA, HGSNAT, HMGB1, HMGCS1, HMGN2, HNRNPA3, HNRNPAB, HNRNPR, HSD17B7, HYLS1, ID2, ID3, IDI1, IFRD2, IFT25, IGBP1, IL1R1, IL32, IL6ST, IL7R, IMP4, INSIG1, IPO4, ISCU, ITGA6, ITPKB, KDM5B, KIT, KLHL24, KLHL5, KRR1, LDB1, LDLR, LETMD1, LIPA, LMNB2, LOXL2, LPIN1, LRIG2, LRP1, LRRC40, LSM3, LSS, LUM, LYAR, MAF, MAGI2, MAN1A1, MAP3K8, MAPRE1, MBP, MCM3, MCM7, MCTS1, MED27, MEF2D, MEGF8, MET, MFGE8, MKKS, MNAT1, MRPL12, MRPL37, MRPS16, MRPS28, MRPS6, MRTO4, MSN, MT1A, MT3, MTHFD1, MVD, MXI1, MYBL1, MYBL2, MYCBP, MYL6, NCEH1, NCLN, NCOA3, NDC1, NEK9, NHP2, NLN, NOP16, NPTN, NRIP3, NUDT1, NUDT15, NUP107, NUP35, NUP58, NUP85, NUP93, NUPR1, NYNRIN, OLFML2A, OSBPL8, PA2G4, PARP14, PAX9, PBXIP1, PCMTD1, PDAP1, PDCD4, PDIA4, PDK2, PDZRN3, PFKP, PFN1, PGM2, PHF19, PHF21A, PITPNC1, PKIG, PLA2R1, PLAAT4, PLAUR, PLD3, PLOD2, PLXNB1, PNN, PNO1, PNRC1, POLE2, POLR3K, POR, PPAN, PPIH, PRUNE2, PSMA7, PSMB7, PSMC3, PSMD12, PSMD14, PTPRU, PTS, PYROXD2, RAB11FIP2, RAB3B, RANBP1, RBMX, REV3L, RFC3, RGS13, RHOC, RNASE4, RNASEH2A, RNF138, RNF146, RNF213, RPL37, RPL9, RPN1, RPP40, RRM2B, RUVBL1, SAR1B, SATB1, SCD, SDC1, SELENBP1, SERF2, SERPING1, SESN1, SESN2, SF3B1, SFTPB, SH3BP5L, SH3PXD2B, SKA1, SKA2, SLC16A1, SLC22A17, SLC25A36, SLC25A40, SLC25A5, SLC27A1, SLC40A1, SLF1, SLPI, SMC2, SMS, SMURF2, SNRNP70, SNRPA, SNRPA1, SNRPB, SNRPC, SNRPD1, SNRPE, SNX18, SOD2, SPAG17, SPRYD7, SQLE, SRM, SRSF11, SSR3, ST6GAL1, STK17A, STX5, SUMF1, SVEP1, SVIL, TAGLN, TDP1, TEX30, TFPI2, TIMM50, TIMP2, TMEM11, TMEM130, TNFAIP8, TNFRSF12A, TNFSF13, TOMM40, TP53INP1, TPI1, TPM1, TPM2, TPM3, TPRKB, TRA2B, TRANK1, TRIM22, TRIM25, TRPA1, TSC22D1, TSC22D3, TUBA4A, TUBG1, UAP1, UBE2J1, UCK2, UMPS, UQCR10, USP44, VAMP4, VASH1, VTA1, WBP1L, WDHD1, WDR26, WDR54, WDR77, WIPI1, WSB1, WSB2, YPEL3, ZBTB17, ZCCHC24, ZKSCAN1, ZNF106, ZNF83, ZWILCH
Column: 6604746x2.xls-Wound_signature-Symbol
Caption: Click here for additional data file

Genes (164): ABHD14B, ACOT13, AGPS, AIMP2, AKIP1, ALG2, ALKBH1, AMMECR1, ANKRD13C, APLP2, ARPC5, ATIC, ATP13A3, ATXN3, BCL2, BDH2, BEX5, BLTP3A, C7orf25, CASP8, CCDC43, CCNY, CD59, CDC123, CEBPD, CEP350, CHPT1, CIRBP, CITED4, CLTC, CNIH4, CNOT4, COA7, COPB2, CSNK2A1, CSTF1, CXCL2, DBR1, DCAF7, DCUN1D4, DESI2, DHRS4, DNAJB1, DNAJC13, DNMT3A, DPF2, DUSP10, ECHDC2, EIF4E2, ELL2, ELP4, EMP1, ERBB4, ERN1, ETNK1, ETS1, EZR, FAM241A, FAM53C, FDCSP, FHIP2A, FLNB, FSD1L, GABARAPL1, GAPDH, GNPDA1, GOLGA8A, GOPC, GORAB, GTF3C3, GTPBP1, HNMT, HS2ST1, HSPA2, ICMT, IER5, INTS2, INTS8, IRF9, IRX3, KDELR3, KIAA1217, KLF10, KLHL20, LARS1, LDHA, LMBR1, LTF, MAFF, MAPK14, MAPT, MAST4, METTL2A, MGP, MLF1, MMP7, MTERF2, MTREX, N4BP2L1, NAT10, NDEL1, NOL8, NSF, NUCKS1, NUDT5, NUP37, PAK2, PDE8A, PEBP1, PGK1, PILRB, PLAA, PLP2, PNKD, PREPL, PRSS16, PSMA5, QNG1, RAB23, RAD23B, REEP5, RNF8, RSRP1, SCGN, SCNM1, SERTAD1, SFPQ, SGK3, SH3BGRL, SLC25A25, SLC25A33, SLC44A1, SLC45A2, SMG8, SNRNP25, SNRPN, SNX6, SORBS2, SPATS2L, SPIDR, SRP54, SSR1, STAM, STC2, STK39, SWAP70, THAP2, THUMPD3, TICAM2, TMC4, TMEM101, TOB2, TPD52, TUBB, UBE2F, VOPP1, VTCN1, WEE1, WFDC2, XPR1, YAE1, ZBTB20, ZDHHC2, ZYG11B
Column: 6604746x2.xls-IGS-Symbol
Caption: Click here for additional data file

Paper: PMC2600688
